Source: Rummagene, which extracts columns of genes from supplementary tables. Genes are given as human symbols even where the study used another organism, and not in the table's order.

Genes (349): ABCF2, ACADS, ACP6, ACSS1, ACTR1B, ADCY2, ADGRG1, ADI1, ADSS1, AGT, AHNAK, AK4, AKR1A1, ALDH3B1, ALDH4A1, ALDH9A1, ALOX15, ANKS1B, ANTXR1, ANXA2, ANXA5, APOD, APRT, AS3MT, ASNS, ASPH, ASS1, ATP6V1G2, BANF1, BCAT1, BGN, BHMT, BNIP1, BPGM, BPHL, BROX, BTBD8, CA1, CAMKK2, CAPG, CARNS1, CARS2, CAV1, CAVIN2, CC2D1B, CCDC51, CCSAP, CD44, CDC50A, CDV3, CEND1, CES1, CHCHD3, CHGA, CHGB, CLDN11, CLSTN2, CLVS1, CNOT3, COL12A1, COL1A1, COL1A2, COL4A1, COL6A3, COXFA4, CPE, CPLX3, CPNE3, CRBN, CRYAB, CRYL1, CSPG5, CSTB, CTNNA1, CTNNA3, CTSA, CXADR, CYB5R2, CYTH1, DBP, DCHS1, DCN, DHRS1, DIRAS1, DNAAF10, DNAJC11, DOCK11, DOCK5, DPP10, DPYSL3, DSP, DYNC2H1, DYRK1A, ECI2, EEPD1, EFHD1, EFHD2, EGFR, EIF4E, EIF5B, ELFN1, EMD, EML1, ENSA, ETHE1, FAF2, FGA, FGB, FH, FHIT, FLNA, FMNL2, FTH1, FTL, FXYD6, GABRA1, GBE1, GCA, GCAT, GEMIN5, GGACT, GGCT, GLDC, GMPPB, GOPC, GPR37L1, GPRIN1, GRM3, GSTM3, GSTM5, GSTO1, H1-0, H1-4, H3C14, HACL2, HAPLN2, HAPLN4, HBB, HK1, HMGB1, HNRNPH2, HOMER1, HSCB, HSPG2, HTATIP2, HTATSF1, HYI, IFIT1, IFIT3, IFIT5, IGSF1, IGSF8, IKBKG, ISOC2, KCND3, KCNJ10, KCTD4, KCTD6, KCTD8, KIAA0513, KIT, KLK6, KRT1, KRT16, KRT2, KRT5, L1CAM, LAMA1, LARS2, LGALS1, LGI3, LNPEP, LUM, MACROD1, MAN2C1, MAP2, MAP6D1, MAPK8, MCEE, MIMS2, MLYCD, MROH1, MRPL11, MRPL40, MRPL9, MTAP, MTIF3, MTMR10, MYH11, MYO6, NASP, NCAN, NCKAP1L, NDUFA10, NDUFAF5, NDUFB7, NGEF, NIBAN1, NPC1, NPDC1, NPTX2, NQO1, NRN1, NSDHL, NUBP2, NUBPL, NUP62, OGFOD2, OGN, OLFM3, ORM1, P2RX7, PALLD, PCBD1, PCBP3, PCBP4, PCDHGC5, PCK2, PCLO, PDLIM4, PDXK, PECR, PEF1, PGRMC2, PI16, PIP5KL1, PLD2, PLEKHA2, PLPP4, PLSCR3, PMP2, PPP1R12C, PPP1R1A, PRDX6, PRELP, PRKCB, PRPF31, PRTFDC1, PRXL2B, PTBP3, PTN, RAB39A, RAD50, RANBP1, RAP2A, RBBP9, RBP1, RCSD1, REPS2, RGS6, RHEB, RICTOR, RIMS3, RPAP1, RPAP3, RPH3A, RPL10A, RPL13, RPL22, RPL23, RPL23A, RPL24, RPL26, RPL27, RPL27A, RPL35, RPL35A, RPL4, RPLP1, RPS4Y1, RPS9, S100A11, S100A9, S100B, SAT2, SCGN, SCIN, SDHAF4, SEC61A1, SEMA4D, SEMA4F, SERPINA3, SERPINB6, SERPINE2, SFN, SLC15A2, SLC16A1, SLC1A1, SLC22A23, SLC25A23, SLC25A3, SLC27A1, SLC2A1, SLC4A7, SLC7A14, SLC7A2, SMPD1, SMU1, SNAP23, SNAP25, SNX15, SOD3, SPHKAP, SPTA1, SPTB, SRP14, SSRP1, STON2, STX18, STXBP5, SV2B, SVIP, SYNE2, SYNM, TAGLN3, TANC1, TARS2, TBC1D5, TENM1, TERF2IP, THEM4, THYN1, TIAM1, TMT1B, TOMM20, TOR1AIP2, TPD52, TPMT, TPPP, TRIM25, TRIM36, TRPM3, TRPV2, TSC1, TTC38, TTC9C, TTR, TUB, TXNDC9, UAP1L1, UBAC1, UBASH3B, UQCC2, VAT1, VBP1, VWA5A, WARS2, WASHC5, ZFAND6
Column: 12868_2020_550_MOESM1_ESM.xlsx-DEPs-Gene_symbel
Caption: protein homologs and 3260 were identified by two or more peptides with scores ≥ **1**  Additional file 1: Table S1. All differentially expressed proteins detected

Paper: PMC6964096
